Gene lists read by software from the paper's tables and supplementary files (Rummagene). Names were converted to human gene symbols, whatever the organism studied; row order is not kept.

Genes (87): LCP1 PDLIM1 GFAP PLIN3 LPCAT2 RRBP1 LPP UBE2N COIL GLS SNW1 SNAP25 CLDN11 SHC3 ABCA1 ANXA5 ANXA3 FGF12 EPDR1 MAP2K4 SLC1A4 KSR1 KCNA2 SV2B C1QB PYGB TAGLN2 HSDL1 APBA2 CLIC1 ITGB2 CTSS RPS15A CD63 INA SYT12 COPG1 NETO1 COPA C1QC STMN3 SLC30A3 PRKAR1B SNCB LGMN KCNAB2 CNN3 PVALB DNAJC10 C1QA CACNB1 MAP7D2 SEZ6L2 LGALS1 LGALS3BP SGTB PLA2G7 SEZ6L VASP PRRT2 VIM SERPINE2 EPS8 NCKAP1L NEFL HEXA NCBP2 MVB12B NDUFA6 TLN1 ASNS NEFH MAPK8IP1 PNP GABBR2 HCLS1 SYT2 MYO1E SERPINH1 CHGB HEBP1 PADI2 SST NEFM NDRG3 MAP4K4 ANP32B
Column: NIHMS1727020-supplement-4.xlsx-Proteomic_OneMonth-Unnamed_1
Caption: from VCP cKO mice and the GRN carriers (Figures 7A and 7B; Figure S7; **Table S4**)

Genes (176): SRRM4 ATP2B2 TENM1 LRFN5 MAPK10 CNTN5 LINGO2 RIMS1 C1QL3 MAP7D2 CHN1 UNC5D SPRED2 SLC17A7 LRP1B MICALL1 JUN KDM5B PEAK1 ZEB2 NELL2 CCK RASAL2 TAFA2 ECEL1 CSMD3 TNFRSF12A RAB3GAP2 NCALD TOX SGCZ SLIT2 AMPH FGF14 UTP20 GRIN2A BRINP2 CNTNAP2 KHDRBS3 H3-3B WDR17 ATF3 RGS6 MEF2C TCF4 GRAMD1B HECW1 SYT1 TAFA1 FAM110B MAPK4 GALNT14 KCNB2 GPM6A HSPH1 DCLK1 NTM FAM135B NOL4 GRM5 RHOQ FRMD4A PAK5 TMEM132D GABRG3 PPM1E CADM2 RANBP17 EXT1 GRIA3 FRMPD4 PPP3CA NIBAN1 CDH10 BCAT1 KCNIP4 LSAMP CDH18 LRRC4C PAK3 NETO1 SYT16 GPR158 TRANK1 ATP6V1H ASIC2 TENM4 TENM2 CELF2 HSPA8 RASGRF1 VGF SLC9A9 RORA CDKN1A CACNB2 VSNL1 H2AJ DUSP1 DLGAP1 CAMTA1 GRIN2B CACNA2D1 GRIA4 SLC8A1 RXFP1 B3GALT1 KCNH1 GAB2 IL1RAPL2 ARHGEF11 GRM1 SAMD11 GSK3B OPCML MATK NAPB RSPO2 GBF1 SIDT1 CTNNA2 MROH1 DDX24 SYN2 SLC7A14 KCNQ5 SV2B GRIA2 PRICKLE1 MDM2 ATP6V1B2 TRHDE ADGRB3 IL1RAP CLSTN2 HTR2C MYO9B BRI3 NEGR1 NRXN1 NOS1AP SERPINE2 LARP4B HCN1 SLC6A17 MANF PCDH7 ABCA1 IARS1 CNTN4 GADD45B LRRTM4 MAP4 PTPRN CTNNA3 IGF2BP2 CADPS KCNJ3 NRCAM ST6GAL2 BTG2 ST6GALNAC5 FNDC3B ATP6V1A KIF5B COPA PAXBP1 CDK14 OXR1 SUSD4 LMO4 ASCC2 GRIP1 PDE1A BRINP3 TMEM191C
Column: NIHMS1727020-supplement-4.xlsx-Neuron_Cluster_OneMonth-Unnamed_1
Caption: from VCP cKO mice and the GRN carriers (Figures 7A and 7B; Figure S7; **Table S4**)

Genes (302): VPS13A MAP7D2 PLS1 CACNA2D1 CARHSP1 SYT1 ANP32B BASP1 GAD1 KIT PSEN1 GSR C1QA PITPNM2 PHPT1 SORCS3 PRICKLE2 NPC2 DOCK1 VASP PURG CDH10 MARK1 VIP RPH3A SYN2 LGALS3BP LGALS1 CDH13 RTN3 PTGR3 CD44 CLDND1 TALDO1 OPCML SLC30A3 MBLAC2 OAT HEXA SNAP25 PTBP1 BCAT1 ACP6 VSTM2A ACADSB CRYAB SYNGAP1 MAVS MAPK3 CFH CALM3 CKB ACSL6 GLTP GLS GABBR2 CAPN5 ITGB2 RDH11 FAIM2 LETMD1 TXNDC15 DBI NAPG SYT2 PRNP CACNG3 MRPS30 CLSTN1 PPP3CA CDK14 ANLN METTL3 C1QB GNB5 FLRT2 ARHGAP44 TENM4 TMCC2 HAPLN1 CAMKK2 NAGLU HMGCL GFRA2 ITPR1 DAB2IP H1-0 EPB41 GABRG2 PLA2G7 MSN CTNNA2 TMEM160 LPCAT4 RASGRF1 GRIN2A ITGAM GABRB3 HOMER1 MRPS25 AGK CNTN3 ASPA DPYSL5 GRIA4 KCNH1 ITPKB TIMM22 TJP2 SPARCL1 SMAP1 ITIH3 RNF157 IGSF21 DTNA SHANK2 VWA5A PLP1 PAK5 EPB41L1 C1QC BDH1 MAP1B PLXNA4 MYO1E HK2 RAD21 ANKRD34A CASQ2 APBB1IP PRKCE STAT3 CD9 RP2 VDAC1 EPHB6 TOMM40 ABAT SVOP TPM4 GRIA3 SLC8A2 ADD2 KCNJ3 PGM2L1 RASSF2 SCG3 KIF5B SLC25A46 TMEM63C MRPL27 ADAM11 ANKIB1 ALDOC PVALB CRTAC1 SLC25A32 GAP43 SHROOM2 TTC9B CBLN1 IRGQ SLC9A6 MAP1A EPS8L2 VCAN FLNA ATP5F1B GNG3 SLC39A10 PLEKHB1 RRBP1 ISYNA1 SPATS2 HNRNPF TSPAN7 ARHGEF11 HECW1 SIDT1 FTH1 GM2A SLC25A23 ANXA5 GRM2 DCLK1 ATP2A3 HP1BP3 SV2B ANXA2 SNX16 ZYG11B INPP5J S100A11 LMTK2 ALAD SLITRK1 PSME1 GPR158 FHOD3 MICU3 MRPL15 ATL3 GRIA2 SERPINH1 NELL2 DLG3 FABP3 RGS3 PLCXD3 CSPG4 PPP3CB CLPP EPHA4 ERMN NEGR1 DPYSL3 CIAO1 DDAH2 CLIC4 MAP9 CACNB3 HCLS1 DLGAP2 TRIM3 FUOM DLGAP1 CRMP1 PLD2 GPM6A CNN3 EARS2 LCP1 RHOG UCHL1 CSRP1 ITM2B ARRB1 MYO1C CAPG CLIC1 METAP1 PLIN3 STXBP5 HK1 PCDHAC2 ANXA3 PYGB AP3B1 PPP3R1 NDUFS1 TENM2 NCALD VSNL1 RGS14 PREPL PPP1R1A TSC22D2 SGTB RIMS1 SCAMP2 LPP MVK CACNB1 ASTN1 LGI1 TAGLN2 ABCA1 PNP IPCEF1 GRIN2B TLN1 VIM STMN3 SEPHS1 GPRASP2 TFRC UCK1 FNBP1 GFAP ATXN3 CACNB4 GSTA4 PRMT8 APOD ATP1B3 CAMK2B MVB12B NDRG1 VDAC3 TIAM2 LRRC4C RASAL2 LRRC8B RAB15 PCDH7 CD63 SLC4A4 CEND1 ATL1 CDC42EP1 KCNAB2 L1CAM
Column: NIHMS1727020-supplement-4.xlsx-Proteomic_TwoMonth-Unnamed_1
Caption: from VCP cKO mice and the GRN carriers (Figures 7A and 7B; Figure S7; **Table S4**)

Genes (224): AMPH MSRB3 GABRG3 ATP6V0D1 CSMD3 DDX24 EFNA5 RORA SPOCK3 CAMK2D HCN1 NTM GRIN2A MAP4 ESRRG MAP7D2 CTNNA2 CNTN4 EML6 CLVS1 PI4KA NRXN1 CNTNAP2 KCNJ3 NETO1 WNK1 IL1RAPL2 PPP3CA NRN1 SLC7A14 HOMER1 ZMAT4 ABCA5 TM9SF4 RANBP17 MAP7 GSK3B GBF1 DLGAP1 LSAMP SGCZ ECEL1 RAB3GAP2 FAM110B BAX MAPK4 ASIC2 FAM135B ZEB2 DPYD SLC17A7 IQGAP1 ATP2B2 IL1RAP WWOX MAPK10 CADM2 GPM6A OPCML TANC1 UTRN C1QL3 SNAP25 RGS6 REEP3 CPE LARP4B GALNT14 TRHDE ST6GAL2 CDH10 DUSP16 GRIA2 LINGO2 SORCS3 RASAL2 TASP1 CWF19L2 INO80 CADPS PCDH7 TENM2 ATF3 PLEKHM3 TENM4 RHOQ FBXL20 XKR6 GAB2 CLSTN2 IGF2BP2 PPM1H BTG2 HSPH1 CNTN5 RHBDD1 TNFRSF12A ABTB3 ARHGEF11 CDK14 TENM1 SMC1A ATP6V1H SYN2 NRXN3 RAB3C LRRC28 ATP6V1A P2RX7 LRFN5 PAK3 RTN3 PAK5 COPA RASGRF1 BRINP2 CACNB2 SV2B KCNB2 VSNL1 SERPINE2 MAST4 PPIP5K1 TOMM40 ABCA1 SLIT2 CTNNA3 GRIA4 JUN KCNQ5 ST6GALNAC5 OXR1 PTPRN FBXW4 LRRTM4 GRIP1 ARFGEF2 TLE4 KDM5B IARS1 NRCAM TAFA2 ATP6V1B2 SRPRA GRM1 SORCS1 CLASP1 MIDEAS GPR158 SYT16 TMEM178B ERBB4 NTNG1 PTP4A2 NRIP3 GRAMD1B RIMS1 CNTN1 ZFPM2 BRINP3 NIPAL2 TCF12 CELF2 PLXDC2 AAK1 PI4K2A KCNH1 ASCC2 N4BP2L1 GRM5 ADGRB3 CLTC NEDD4L VGF DCLK1 LMO4 TMEM132D MGMT NOS1AP OLFM1 MATK LRRC4C SPRED2 SLC9A9 SUSD4 BRI3 PRICKLE1 KIF5B NEGR1 SAMD11 FGF14 UTP20 SYT1 RXFP1 GFAP MYO9B FRMD4A CHRM2 MEF2C NCALD WDR17 TMEM191C PSRC1 H2AJ CAMTA1 MROH1 NIBAN1 PEAK1 CSMD1 NOL4 B3GALT1 GRIN2B NELL2 POLA1 KCNIP4 PDE1A MICALL1 MDM2 KHDRBS3 CDKN1A SRGAP3 CHN1 CCK CYFIP2
Column: NIHMS1727020-supplement-4.xlsx-Neuron_Cluster_TwoMonth-Unnamed_1
Caption: from VCP cKO mice and the GRN carriers (Figures 7A and 7B; Figure S7; **Table S4**)

Genes (420): PBDC1 CACNB2 GOLGA4 ALCAM HSP90AA1 GMDS MDGA2 CDKL5 RHEB KALRN CAMK4 HSPA5 BLOC1S2 GRAMD1B LMO4 GRM8 ASCC3 BRINP2 SLC6A8 KCND2 NRCAM BRI3 APAF1 PEDS1 APOE BRINP3 ABLIM2 HCN1 SLC8A1 HTR2C GRB10 NRDC PRUNE2 TRANK1 GRM7 ARPP21 KCNH7 PAPOLA AARS1 ATP2B2 SV2B TULP4 ATP6V0B BDNF MAP7D2 SYT1 PTPRK GRIN2B ABLIM1 CDKN1A SH2D6 MBD2 NELL2 CACNA2D3 SLC7A14 ERC2 CSMD3 NYAP2 ASIC2 ARPC5L CABIN1 PSMD11 OPCML MAPK10 CADPS PPM1E NHS FNIP1 HSPA9 UNC5D YPEL3 PPFIA2 EPG5 TMEM132D GAB2 SLC38A1 ANO3 DLG1 TRIO RNF112 EIF2S2 CNTN4 MCTP1 CAMTA1 RAB3GAP2 GRIA3 GPR107 PAK3 UTP20 WASF1 PCDH9 GFPT1 B3GALT1 WARS1 GRIA1 GGACT KRIT1 HECW1 SLC9A9 DLGAP1 NBAS DDIT3 SON PTK2 EGR1 KCNJ3 SFMBT1 CADM2 LRFN5 ANKS1B ST6GALNAC5 KIAA1217 GRIA4 GRID2 FNDC3B CDH10 SLC6A17 KCNB2 SEC24D CDH9 KHDRBS2 HIVEP2 TNR FGF14 ATP6V1B2 MAP4 LARS1 SAMD11 EXOC4 HERPUD1 PRKCA VSNL1 RXFP1 CLCN3 NTRK3 GBF1 TOMM20 SRRM4 RSPO2 DLG2 GADD45B RASAL2 SPAG5 SHISA9 MDM4 PTPRM MYT1L PEAK1 MYO9B KCNQ5 RBM28 PCDH7 VWA8 ARID5B IARS1 DOK5 SLC7A11 NARS1 GRIN1 LARP4B GALNT14 KANSL1 MSH3 POLK FAM110B CHN1 CACNA1E SYN2 C1QL3 GOLGB1 MATK TRPM3 AUTS2 PCSK2 DMD ATF4 DUSP1 KCNH1 CNTNAP2 NWD2 ATF3 UNC5C TENM1 SND1 CDK12 SIL1 SLC17A7 SLC24A2 MCC GRM3 SYT16 NAV2 PHACTR1 JUN EDIL3 AK5 PCDH17 CA10 PARD3 BTG2 ATP9B DDX24 VPS37A LRP1B FNDC3A ARHGEF11 RYR2 CCK SUSD4 CDH18 LONP1 SPRED2 CLSTN2 PMM1 KCNU1 VGF SARS1 SERPINE2 ABCA1 NTM GABRG3 TMEM181 AKT3 LSAMP HS3ST5 AEBP2 PPP3CA AFF1 ARFGAP3 DOK6 NCAM2 STX3 FUT9 ATP8A1 GSK3B ZEB1 TOX ZNF451 MGA ATP6V1A NRXN1 MROH1 TCF4 MDM2 UNC13B SIK3 KIAA1549L GPM6B MAPK4 HDAC8 MEF2C NPAS3 EPRS1 LINGO2 CELF2 KDM5B AMY2A CAMK2A SLC3A2 GPM6A KIF5B TNFRSF12A ARHGEF12 UBC ZBTB20 SLIT3 LRRTM4 THSD7A MICALL1 TRHDE PHLDA3 MAD1L1 CDK14 TTLL11 AMPH FAM135B XPOT MAGI2 C11orf96 NAV3 MPP7 RORA STK32A RHOQ HSPH1 CSMD2 HSPA8 PRICKLE1 SRXN1 RIMBP2 JARID2 FRMPD4 GRM5 ZWINT YARS1 NAPB CACNA2D1 EXT1 KHDRBS3 DPP10 ARNT2 C8orf34 MANF FNIP2 CNBD2 HSP90B1 DGKB CREB5 ZFC3H1 QTMAN SNX30 STMN4 CNTN5 SNRNP70 ALDH1L2 GPNMB RPL36AL GRIN2A CTNNA2 SDK2 ATP6V1H BET1L GTPBP2 NFIC FRMD4A ECEL1 ACTR1B ABCA8 ST6GAL2 TENM2 SORBS2 ARHGAP10 GARS1 KIAA0319 PDE1A DIP2C IL1RAPL1 BLTP3B MIPOL1 SLIT2 GRIP1 STK40 DCLK1 ELMO1 NKAIN2 KCNIP4 STX5 EIF3C SYN3 CAMKV SGCD RANBP17 UBE3A REV1 DNASE1L3 VMP1 ZEB2 IFRD1 LY6H GLP2R MMP16 NCALD GRIA2 SPCS2 IGF2BP2 PTPRN DYNLT2 PAXBP1 IL1RAPL2 IL1RAP PCDH11X ZNF804A CD109 PCCA RASGRF1 LRRC4C MAFG RIMS1 IER2 NLGN1 KCTD1 PRKAG2 PDRG1 SULF2 ASCC2 GPR158 LRRC7 NEGR1 NETO1 CSGALNACT1 SLC7A1 BACH2 SIDT1 EIF5 C6orf62 PCDH10 LDLRAD4 CDH11 DCC SGCZ HS3ST4 SEL1L BCAT1 COPA RUNX1T1 AGAP1 CNKSR2 OXR1 CARS1 RGS6 WDR17 TENM4 NOL4 CTNNA3 TAF15 GRM1 EEA1 KIF1A PSD3 ATP2B1
Column: NIHMS1727020-supplement-3.xlsx-one_month-Unnamed_1
Caption: both 1 month and 2 months in VCP cKO cortices (Figures 4E and 4F; **Table S3**)

Genes (652): ALCAM LRRTM4 CST3 NF1 STAM2 PBDC1 HSPA9 NAV2 PCCA RAB3C BET1L FRMD4A EIF3A NRDC LPIN1 VSNL1 SESN2 RBBP6 ATP8A1 UNC13B PEDS1 PCDH17 KIAA1217 CCK ZNF451 ARFGAP3 DUSP8 MAP2K3 KDM5C GRAMD1B GLYR1 RXFP1 GBF1 MSH3 RLF PCSK2 FUT9 TSHR ERCC5 CPT1C MGMT DOK5 TNRC6A CTNNA2 CDK12 ZWINT UBE2L3 KLHL29 ATF3 CNTN1 MAPK10 OPCML PCNP GRB10 WIPI2 MROH1 AMBRA1 ZMAT4 PCDH7 FBXW4 RIMBP2 VGF SPAG5 EFNA5 ZNF804A GRIA2 TGFBR3 PRKAG2 SIL1 TNFRSF12A KDM5B CACNA1A ANKRD17 ZFPM2 TENM4 CRAMP1 LYST THOC2 RPTOR TAF15 IER2 BTG2 CDC14B TBC1D15 MGA KDM5A LDLRAD4 ATP6V0D1 SLC17A7 HUWE1 USP24 ARHGEF11 NBAS GRM3 PTPRK SLC7A14 KIAA0319 GRIN1 CAPZB SMC1A DNAJC13 STX3 POLK PPIP5K1 SEL1L YARS1 CYFIP2 EIF2AK3 HCN1 SON KHDRBS3 GOLGA4 SDK1 PI4KA GTPBP4 ARPP21 DNASE1L3 XRN2 ARFGEF2 RIMS1 SUPT6H TMEM181 IQGAP1 RAB31 SFMBT1 EML5 LRRC4C KIF5B SLC7A1 RTN3 RABEP1 ARHGEF12 IL1RAPL1 ST6GAL2 LY6H SNAP25 QTMAN KALRN COPB1 TP53INP1 CSNK1G1 HERPUD1 HIPK1 JMJD1C PTPN4 LRRC28 SRP72 ESRRG CDKL5 RB1 ERCC6L2 TENM1 GOLGB1 RAB3GAP1 STT3A NRN1 CREB5 XPO6 SEMA6A CNBD2 KRIT1 PDRG1 VPS13B BRINP2 CSMD2 UBN2 ABLIM1 CAMTA1 RORA SLC41A2 CDH11 METTL1 UVRAG EML6 ELMO1 TASP1 DGKH GRIP1 UTRN MGAT5B CHD1 APAF1 AFF1 CDK14 APOE KCNIP4 BLOC1S2 DNAJC17 CTTNBP2 UBR5 PC AFF4 ZBED6 GLE1 AQR NIPBL MAGI2 ABLIM2 PMM1 TAX1BP1 HS3ST5 MAST2 PHLDA3 TNKS2 CNTNAP2 USP36 SGCZ AEBP2 EIF5 HSPA5 SERPINE2 VWA8 MYT1L NHS AAAS WDR70 PAPOLA TM9SF4 RALGAPA1 SORBS2 CNTN4 DCLK1 LRFN5 MAFG TOMM40 CLASP1 KDM6B CHD2 FGF14 EPRS1 DLG1 THSD7A ECEL1 PSRC1 C1QL3 ST6GALNAC5 CARS1 SORCS1 TXNDC11 HECW2 MAST4 FBXW8 RAB3GAP2 MGAT5 PPP3CA ERC2 SORCS3 SLC38A1 SIK3 NCAM1 KHDRBS2 SYT6 CCAR1 GPM6A VMP1 PRKAG1 MAP7D2 LINGO2 PDIA3 ZBTB11 LARP4B CACNA2D3 FBXW9 SV2B SYN3 CELF2 ATF4 SEC24D WNK1 BTBD9 CCNT1 TENM3 NYAP2 SULF2 CTSD NPAS3 MDN1 MORF4L2 C6orf62 GNL3 ASCC2 CHN1 ZEB1 SUSD4 HPCAL1 LSAMP NFIC ABCA8 BRWD1 ASIC2 GRM1 CHRM2 CCNG1 RHOQ OXR1 EIF4G1 IL1RAP UBR1 EEA1 SPRED2 NBR1 TRPM3 NCALD FAM135B DDIT3 NCAM2 TLE4 MCC TOM1L2 N4BP2L1 SLIT2 PEAK1 ACTR1B KCNB2 WLS HDAC8 LONRF3 ATP2B1 ENPP2 STK32A DDX24 NKAIN2 SAMD11 MAD1L1 NETO1 COPA MMP16 MYO9B STRN3 CABIN1 CPNE8 NEMF CLU SLMAP ERBB4 TULP4 ANO3 SLTM ADCY2 LUC7L SDK2 PTPRM FNDC3A PLEKHM2 PER1 FOXO3 KMT2A INO80 RASGRF1 GMDS SLC6A8 CNTN5 EEF2 FBXL20 IGF2BP2 HMGCLL1 EP400 MDM2 OLFM1 DUSP16 DLG2 CADM2 GABRG3 TTLL11 SREK1 NELL2 NARS1 ZEB2 PAK3 BAIAP2 DPYD DAPK1 AUTS2 FAT3 CEP170B PARD3 YTHDF3 CTNNA3 KCNT2 KCNU1 DCC AK5 TTC28 UNC5C CNKSR2 RNF112 SARS1 TMEM132D ANKRD10 GPNMB EIF3C BACH2 AGAP1 EGR1 CSMD3 KCNJ3 BTAF1 WASF1 POLR2A WDR17 GAB2 NRCAM HSPH1 MIPOL1 POLA1 RYR2 FTO GLP2R STX5 LONP2 CAST KCNH7 CDH9 PTPN23 NIPAL2 CLVS1 ATP2B2 EXOC4 RGS20 RAB40C PSMD11 MCTP1 GRIA1 CDH10 CAMK2N1 TNR NKTR SND1 TLK2 PI4K2A NTNG1 NOL4 FBXL17 FNIP1 PACRG SRGAP3 JUN B3GALT1 DIP2C ANKRD12 BIRC6 GRM8 PTPRN RGS6 XPOT HAPSTR1 PDE8B GFAP ASCC3 CD109 DDX18 ABTB3 KIAA1549L GRIN2B UBC ITSN2 SHISA9 SYT16 ULK4 AARS1 HOMER1 AFG2A GALNT14 BRINP3 TRHDE RALGAPA2 NUDCD2 KCNQ5 CLEC16A PUM2 DNTTIP1 FAM110B DACH2 CLCN3 NEK1 MICALL1 FAT1 OSBP MAGI3 NAV3 SYN2 ATP9B WWOX HTT CAMK2A NRIP3 VPS37A NTM ATXN1 CREBRF HSP90AA1 ARHGAP35 FAF1 GRIPAP1 UBAP1 CMIP SPOCK3 KCTD16 NEDD4L CLSTN2 ZMAT3 C11orf96 HELZ PRKCA PRICKLE1 HSP90B1 SRPRA CPE RIOK3 DGKB BAX TRIP11 NCDN MEF2C SEC24A HS3ST4 PKD2 MPP7 SFMBT2 REV1 ARHGAP10 U2SURP PHACTR1 SH2D6 YPEL3 LONP1 CLTC GPR107 COL20A1 GRIN2A TPP1 KIF1A HIVEP2 ARAP2 PRUNE2 MAP7 SYT1 GARS1 CSGALNACT1 CA10 RAD54L2 KIZ IL1RAPL2 CWF19L2 WDR35 AMY2A NTRK3 GRIA4 ZBTB20 ANTXR2 BSDC1 BRI3 BLTP3B GRID2 FNIP2 SENP2 ALOXE3 IVNS1ABP NWD2 GSK3B NRXN1 KANSL1 ABCA5 TMEM167A NFX1 PSME4 CACNB2 SMARCA5 DLGAP3 SNRNP70 UTP20 RHBDD1 ATXN2 GRM5 MDM4 ATP6V1H TRIO WARS1 STK40 PPM1H RB1CC1 EDIL3 TMEM178B STMN4 PSD3 P2RX7 CADPS TCF12 MAP4 EIF2S2 PLEKHM3 XKR6 MBD2 R3HDM1 TRA2B BRINP1 PCDH10 RBM28 ARID4B ABCA1 ERMARD RASAL2 GPM6B RUNX1T1 TENM2 DGKI ATP6V1A MSRB3 CAMK4 MON2 SLC9A9 CDKN1A DYRK1A KCNH1 NEGR1 REEP3 CAMK2D GRM7 SLC24A2 AAK1 ATP6V1B2 GTPBP2 PLXDC2 TMEM117 MAPK4 HERC2 PDCD6IP AGBL3 DPP10 PDE1A AKT3 GPR158 RANBP17 SGCD TANC1 TRIP12 SLIT3 NSMCE2 GAA LRRC7 CSMD1 MATK IFRD1 VTI1A DYNLT2 SCN3B IARS1 AMPH UBE3A DLGAP1 LMO4 PTP4A2
Column: NIHMS1727020-supplement-3.xlsx-two_month-Unnamed_1
Caption: both 1 month and 2 months in VCP cKO cortices (Figures 4E and 4F; **Table S3**)

Genes (286): PRDX1 VPS37B MYO1E PHKG1 PSMC1 ENOPH1 VIM SDC4 DDAH1 SYT12 CDK16 FAM234B MTERF2 CTSD HMGB2 INA KSR1 NPEPL1 PSMD14 CYP51A1 SHC3 MTHFD1 ANXA5 FAH ASNS CST3 MVB12B GLS LPIN2 PHACTR1 EIF3F CFAP36 EMC10 BTF3L4 CD63 GPC1 PPP4R3A CLIC1 FAM185A PADI2 SET TMED8 NETO1 SUSD2 LURAP1 RNH1 SLC30A1 NEFH EIF2A ITCH MAEA SLC14A1 MAP7D2 SGTB RIMS4 EPDR1 GLUL APBA2 ABCA1 C1QB SLC5A3 PSMB1 TAOK3 ACSF2 LAMP2 C1QA RBCK1 EGFR NEFL SRSF10 MYO6 PLPP3 NDUFB1 PCNX3 NPTX1 PSMC2 GJC3 DHX15 PYGB AARS1 PREX2 ANXA3 TBC1D13 SLC30A3 CYTH1 NDUFA6 BAIAP2 SLC25A18 SST LGALS3BP ITGB2 PJA2 LGALS1 PLA2G7 ACADL OS9 EML4 PHGDH NASP GJA1 MAP2K4 VASP GYS1 CTSS GRN SV2B KDM1A NDUFS6 SLC1A4 CACNB1 COPA SERPINE2 GUSB UGT8 HDDC3 PGM2 HEXA ABHD11 HSD11B1 PVALB ETF1 PDLIM1 PRR12 LCP1 SELENOT ARPC4 VCP RBBP7 LPCAT2 FTO SDC3 POU6F1 GABBR2 GPT2 PLIN3 HLA-A SELENOS RPS15A USP15 ACP2 TBCK CPT1A ORMDL3 IDI1 HTRA1 USP31 IRF2BP1 HOPX ITGB8 S100A16 CNKSR2 USP47 PSPH PHKB NGEF PHYHIP SDHAF2 WIPI1 AMFR FCSK RAB34 ARPC1B CNTN2 CTSZ MTA1 KIF5A CAND1 RNF20 ENPP2 FGF12 CLU NUDCD1 BKGD PCSK2 MAPK8IP1 RIDA TRAPPC5 SEZ6L2 PRKAR1A PPP1R11 LGMN PTPRG SNCB EPHX2 SNAP25 APOE SELENBP1 PCNA PNP SNAP47 NFIB GAS7 RARS1 LPP NDRG3 GOLM2 OPALIN IFT22 PTPRR COIL PSAT1 CNN3 DCPH1 SORT1 SNW1 COPG1 VIPAS39 DEGS1 SEZ6L RETREG2 HSPA5 TLN1 NCKAP1L PDLIM5 VCAM1 REM2 HEXB UBE3A C1QC TTPAL TRAPPC9 CYB5R1 VCL GSTM5 DNAJC11 EZR AK5 SYT2 SERPINH1 DKK3 CAMK2N1 HEBP1 CPD SDF2L1 RBP1 OPLAH PRDX6 PEX5L PRKAR1B CLDN11 WIPI2 DNAJC10 SEMA4A ABCD1 EPS8 PARVA KCNAB2 FDPS HMGCS1 ANKFY1 SLC38A1 TAGLN2 MOBP NSDHL COBL MAP4K4 HCLS1 APPL2 PCDH17 CALB2 PDK2 NPL HSDL1 CHGB PTAR1 HAPLN2 RLBP1 GFAP ACADS SNX27 UBE2N STMN3 FABP7 MATR3 GRK2 PLTP KCNA2 RCC2 CTDP1 ALDH1L1 NCBP2 ABLIM2 ADK PRRT2 PTGDS CCAR1
Column: NIHMS1727020-supplement-2.xlsx-one_month-Unnamed_1
Caption: upregulated and 14 proteins significantly downregulated by >2-fold in VCP cKO mice (Figure 4A; **Table S2**)

Genes (1053): PDIA3 MTX1 SYT2 ABCB8 ACTL6A TMEM160 GPR158 SERPINB1 HECW1 RPA3 PDXP FHL1 HK2 FAHD1 MICU1 ACTR3B ATL1 TXNDC15 PYGB TAOK2 MTIF2 AMDHD2 SUOX GBP4 PCDH7 PTAR1 TNS3 SLC25A22 AP3B1 GRIA3 ALDH3A2 ADSL PCNA H1-0 SLC7A10 NDRG2 STXBP5 HAPLN1 ARL15 FASN GPX1 HSD17B10 REXO2 MRPS28 NIPSNAP2 WDR5 NDUFAF2 P4HB GPR37L1 HACL2 HCCS MAPT PPP6R3 RSU1 CPT2 SFXN3 ABCF1 SNTA1 RNF141 CTSZ PARK7 ADH5 AKR1E2 CACNB1 HHATL CACNG3 HECTD1 GLUL ALDH6A1 LPCAT4 HERC2 PNP PLGRKT CA14 PTGDS ARAP2 SPTBN1 ACOT13 MRPL21 RETREG1 ITGB2 RIDA PGM2L1 CFDP1 CLU BCAP31 NCAM2 CAPN1 RMND5A MYO1C MED19 TENM2 PJA1 IRGQ PGM2 SYN1 SV2B SYNGAP1 PCDH1 PREX2 UBA2 TIMMDC1 ACADVL VDAC3 PRMT8 RPH3A BNIP3 OSTF1 STAT3 PPP1R21 LPCAT3 HSP90B1 HMGB2 SLC7A11 LDHB CTSD RNH1 TALDO1 NDUFA7 NDUFB7 PALM IRF2BPL TENM4 ALDH9A1 CYBC1 NDUFS4 AHCYL1 PLCXD3 PPFIA3 FAM219A FERMT2 PLA2G7 ASAH1 ERBIN ARHGAP44 EMC8 YLPM1 DLGAP2 GPC4 CORO1A LETMD1 MVK PPP1R1A GLYR1 APEH ADD3 INPP5J WARS1 EPHA4 EPS15 BPHL NIF3L1 ADGRB3 FABP3 MYO1B PHB2 CHCHD6 SCRN2 JPH3 CACNA2D1 IQCB1 C8orf82 FAIM2 CLIC4 CTSB MSRA ELFN2 NMT1 MAP7D2 CALB2 AGAP1 MAGI2 ACOX1 PTBP1 DPP10 TPP1 UPRT DTNA MRPS30 PSME1 MRPL1 PPP3R1 NUFIP2 KCNJ3 CPNE5 PRDX1 PGM1 ZC2HC1A CDK5R2 HIBCH VWA5A GABRG2 C1QB RASGRF2 GPRC5B ACSF2 COXFA4 TXNRD1 HS1BP3 TOMM40 DAG1 LGI1 ZFYVE19 PCM1 NCS1 FAM171A2 MEGF10 COL7A1 IGSF21 ATG13 TJP2 EDNRB GRIK3 PCDHAC2 UBA6 DNAJB5 SORCS3 SNX16 DDAH1 PPFIA1 MSN AHCY HBS1L SCOC HSD17B12 PLS1 ISYNA1 NFIB HEXA ROGDI BAG3 GNA13 BASP1 GJA1 HMGCS1 TSC22D2 ACSBG1 BKGD LAMP2 KCNT2 TMEM106B ENOPH1 CPT1A TANC2 EARS2 GNG3 CDH13 CIT CUL3 TMCC2 SUMO1 RNF157 HADHB CPD FXYD6 PPP1R3F MINDY1 DLGAP3 MVB12B SRI CSRP1 UCK1 STOML2 TPMT IK CDK14 KCTD12 ZNF830 XKR7 CSPG4 TIMM22 PTGR2 CSNK1G2 RARS1 MAG SLC20A2 DENR TAGLN2 PSME2 HCN2 PSEN1 APBB1IP RNF126 GYG1 AKR7A2 SLC44A2 CCNY GCLM EPB41L1 CAT FHIP2A CSNK1E SNAP23 NPEPL1 HNRNPAB HADHA ITM2B CDC42EP1 SEC61A1 COX6B1 IMMT CCT2 SLC25A46 NOS1 LGALS3BP PSAT1 HADH FLNA R3HDM2 INPP5A VIM UBR1 TMT1A STAT5B GPD1 ASXL1 FTL EEIG1 ISOC2 CNKSR2 SLC14A1 PHPT1 ATP5F1B KIF5B SCAMP2 LACTB2 GUSB S100A13 RUSF1 OSBP2 LYPLA1 GPRIN1 CTDP1 ADK LIN7B GBA2 ITIH3 GRN TESK1 SLITRK1 ADSS1 CA8 HINT1 CAPNS1 KIT ARHGAP39 NDUFB6 TBC1D19 CLSTN1 ATAD3A H1-2 EIF5B PVALB RTN3 HOPX C1QA NIPAL3 GRK3 SGPL1 GRIA2 OAT NCOR1 CBLN1 GSTM2 NMRAL1 ADAP1 NSDHL HSBP1 GSR HDHD2 COX7A2 BAIAP2 SRGAP2 MRPS25 NUP62 RCC1 CRYZ ZMYND8 TYRO3 ARHGEF11 PRKG1 FBXO41 EPHX2 SLC30A3 DLG3 HOMER1 VPS37C KCNT1 PLPPR4 PPP3CB PHKG1 NDUFS7 ATP5MJ NELL2 LRRC4C IGF2R HDHD5 TTYH3 PPP1R9B ILDR2 TBCK SYT17 AJM1 CD63 FAM91A1 IPCEF1 LRRC8B SHANK3 CADM4 TRIM2 CD38 DLG2 MOBP HLA-A SLC25A23 VCAN CAND1 GLS PALMD ITGAM VPS13A VPS13C GFRA2 VIP MARK1 RPS6KC1 GRIN1 TPPP PLIN3 NDRG1 NAPRT TMEM266 COG2 TTC9B SUCLG2 IAH1 PITPNM2 SNX5 TUB C2CD4C FNBP1 GNB5 SNAP47 CSTB GAS7 CX3CL1 PLXNB1 OTUD7A GPM6A ATP1B3 SPTBN2 SYN2 MT-CO3 SHANK2 THUMPD1 IKBKG ARHGAP32 KCNQ2 VCPIP1 FAAH JCAD CRYAB CKB CDH10 ABHD14B DLG1 KCNH1 NT5C2 GATAD2B SPARCL1 PIK3R1 MRPL53 F3 PCARE PGAM5 SCP2 ASTN1 MRPS10 HSD17B4 ATP5MK ACYP1 HP1BP3 HPCA TBC1D24 DDX1 FH SLC12A9 ARHGEF33 POMGNT2 MRPL23 DDC NUDCD1 NDUFV2 CRACDL CDK18 RRAS2 AQP4 ABLIM2 FLOT2 HEPACAM DAB2IP SELENBP1 CACNA1E SEPHS1 RABL6 NDUFA3 FSD1 PLD2 ABCB10 PTK7 ATP2B4 RHOG LCP1 DCLK1 CAMKK2 LYN SMARCAL1 CNDP2 G6PD IVD PHB1 ABHD12 HAPLN2 LTA4H ADCY9 ZYG11B CSAD NAGLU GSTM5 MYO6 MAP1B NPC2 ANXA5 CYRIA NUMBL TCEA1 ARGLU1 SLC9A6 ETFA NCALD SMAP1 ACY1 CAST EHD4 CAPN5 HNRNPF RILPL1 HCLS1 VDAC1 SLC25A18 LSM8 PTGES3 PLP1 ACADL CDK5RAP3 GFAP SLC39A10 STMN1 C1orf198 MOCS2 ABCC8 DHRS1 PRICKLE2 PURG SORD MAVS GMDS CA2 MICU3 SORT1 FLOT1 SPATS2 LGALS1 ABAT CXADR GSTZ1 SGTB AS3MT NACA LSM3 ECI2 CLDND1 NUP88 RAC3 HDDC3 C1QC MRPL49 ERMN CST3 SLITRK5 AHCYL2 DDAH2 RMC1 PCLO MGST1 GYS1 CCDC127 CALB1 OXSM SLC4A4 PFAS AKR1B1 SDF2L1 NLGN2 TTPAL PREPL PSD3 PDAP1 ECH1 TIMM50 MON1A RAB33A HIBADH SDSL CA10 JPT1 EPS8L2 OPLAH ITPKB ANK3 DLG4 SACM1L RHOB FAM234B CAPG IL1RAPL1 TSN DECR1 TSPAN7 MBLAC2 SYN3 SLC38A3 NEGR1 ERC2 PRKCE SLC16A1 RUNDC3B NDUFS1 SCG3 RHOT2 SNRPB2 SPTBN4 NADK2 SHISA7 ATP5PF ST13 CNTN3 EFEMP2 DLGAP1 CMAS STXBP3 TMEM263 ATP1A2 PANK2 SESTD1 SOD1 ABCA1 RDH11 MTA1 CD44 VSNL1 MYO18A GRIN2A CCDC177 PTPRF LRRC8A SLC8A2 M6PR ARRB1 ENTPD1 NWD2 DOCK1 FKBP4 ADO NPL ACOT11 PAM GPM6B SLC1A6 AGL VASP PON2 MOB1B CMPK2 MRPL15 TMEM63C PARVA CYTH2 PTRH2 EPHB6 SPR HTRA1 QKI TOMM22 CAMKK1 ACADSB TKT FTH1 MAP9 DDT PLIN4 RIMBP2 FUOM MMGT1 ATL3 STK4 PDLIM5 OPCML KCNC3 EXOC6 UCHL1 ITPR1 TIAM2 DGUOK ARFIP1 PRR36 GNG5 ENSA VCL GABBR2 REEP2 AK5 PTS GABRB3 ERO1A CRTAC1 PRRC2C LXN PLEKHO2 ARHGEF9 PTK2B LMTK2 GIT2 ETFB NAXE RCC2 CNN3 SLC25A15 STRN4 CTNNA2 AARSD1 PHF24 MCU CLPP COQ7 FLRT2 ADD2 MCCC2 CHN2 MARK3 COX15 EFNB1 TIAM1 PNN STX17 AFDN PAN3 SDC4 ATXN3 ASPH PPP1R9A CSK MIGA2 PTGR3 TRIM3 SORBS2 STMN3 GPR162 PLEKHB1 ASPA SLC7A5 SARS2 LAMA4 DHX15 CAMK2A GPT COX4I1 ARPC1B TAOK1 DARS1 KYAT3 ASL ADGRB1 ACP6 FBXL16 PPFIA2 ECI1 CALU TMEFF1 SPTAN1 NDUFS6 CNOT11 CYB5R1 CAPN2 RASGRF1 HSD11B1 APOD PJA2 S100A1 USP4 METAP1 VPS37B VPS8 RTRAF ARHGAP35 GEMIN5 PPP3CA RP2 RBBP7 SLC1A3 SNRPF RAPH1 ATP2A3 BCAT1 CARHSP1 BLVRB NLGN3 CCDC43 CFH RAB21 GAP43 IDH2 S100A16 GRID2 H1-3 APPL2 ARFGAP1 SRCIN1 HEXB SYT1 CEP76 SIDT1 RIMS1 MRI1 RAD21 PLTP TST GNG2 EPHB3 RAB11FIP2 MYO1E DLGAP4 MYADM CYP46A1 POLR2D PREX1 METTL3 RPS6KA5 AGPAT3 KIF2A ADAM11 PLXNA4 SRPK2 STX4 CLIC1 FHOD3 ACOT2 FAM185A NUP93 MEMO1 SVOP RGS3 ADD1 GAD1 ACADM CEND1 ANLN ALDH1A1 FTO CRMP1 WASF1 MLC1 MTCH1 TRAPPC1 LAP3 LAMP1 PRNP IFIT1B OCIAD2 KAZN TBK1 PLPP4 RBCK1 GSTK1 CNRIP1 ALDH1L1 LPP ANXA3 ALAD HK1 ANXA2 CTNND1 ALDH7A1 FXN ITCH TLN1 HMGCL FAH MTX2 RPE PDE1C TBC1D13 SARDH ENDOD1 DBI CAMK2N1 PAK5 DBN1 PYGM DYNLL1 RBBP9 RAB3D LRFN4 PLPPR2 USE1 CD9 SLC25A51 ASS1 COBL DPYSL5 DNAJC11 CACNB3 GUCY1B1 HID1 BCL2L13 GLO1 MAP1LC3A MRPL27 GRID1 GPT2 CIAO1 PDS5B PRKAA1 CACNA1B RLBP1 PGM3 HDHD3 ANKRD34A IQSEC2 BTF3L4 RAB34 KCNJ10 OPA1 STRIP2 CPNE2 INO80B PLPP3 YIF1A KLC4 SMPD3 RASSF2 NAPG TARS2 ALDH2 DPYSL3 NHERF1 ECHS1 CNIH4 MPDU1 ATOX1 MYL4 ALDOC ZFYVE26 ACADS GLTP UNC13A S100B APOE EXOG DHRS4 AIDA SHROOM2 NHLRC2 ME1 MARK4 GRIA4 GRM2 MYH14 GLUD1 L1CAM CASQ2 PLXNA1 CYP51A1 KALRN CISD3 PHGDH EPB41 SLC25A32 AGK TFRC ATP1B2 VSTM2A RGS14 GM2A TMOD1 ANKIB1 GRIN2B LINGO1 GJC2 QDPR HECTD4 BDH1 ESYT2 VKORC1 S1PR1 TMEM63B MACROD1 MTSS1 SPAG7 MARCKSL1 CDC42SE2 NLGN1 RAB5B GNB4 SFXN5 SNAP25 BSN CYFIP1 DAGLB LAMTOR2 TIMM10B MT-CO2 ACSL6 QNG1 RASAL2 WDR20 SERPINH1 GOLGA7B COTL1 MAPK3 CAMK2B RPRD1B CACNB4 PDE5A PRDX6 ITGAV NHSL2 PSPH AHSA1 TRIP11 NAV1 KCNAB2 B3GLCT MIGA1 LURAP1 PGD FXYD1 MAP1A PMM1 ERLIN2 ALDH4A1 PLPPR3 PHKB
Column: NIHMS1727020-supplement-2.xlsx-two_month-Unnamed_1
Caption: upregulated and 14 proteins significantly downregulated by >2-fold in VCP cKO mice (Figure 4A; **Table S2**)

Paper: PMC8383344
